Source: Rummagene, which extracts columns of genes from supplementary tables. Genes are given as human symbols even where the study used another organism, and not in the table's order.

Genes (12): APC ASAP1 BTG2 CXCR4 FN1 HDAC1 PLK2 PTEN RUNX3 S100A8 TIMP2 VEGFA
Column: oncotarget-06-23297.nxml--Unnamed_1
Caption: investigated in laryngeal cancer. For example, miR-1 inhibited growth, migration and invasion in the HEp**2**  Summary of oncomirs and tumor suppressive miRs in laryngeal cancerTargetZyxinTIMP2BTG2PLK2RUNX3APCSOCS1, STAT3Not mentionedPTENFN1S100A8SurvivinC-MetCamsap1CXCR4ASAP1VEGFhTERTFox-M1HuR, COX-2HDAC1

Paper: PMC4695119
